Paper: PMC12732015
Gene lists read by software from the paper's tables and supplementary files (Rummagene). Names were converted to human gene symbols, whatever the organism studied; row order is not kept.

Column: children-12-01660.nxml-Table_1-Gene_Enzyme
Genes (6): CYP2B6 CYP2D6 CYP3A4 OPRM1 UGT2B7 COMT
